Paper: PMC11788150
Gene lists read by software from the paper's tables and supplementary files (Rummagene). Names were converted to human gene symbols, whatever the organism studied; row order is not kept.

Column: DataSheet1.docx-0-Gene
Genes (8): CXCL10, CXCL8, GAPDH, IFNB1, IL10, IL1B, TLR10, TOP1
